Paper: PMC7122345
Source: Rummagene, which extracts columns of genes from supplementary tables. Genes are given as human symbols even where the study used another organism, and not in the table's order.

Column: 978-3-030-35276-9_Chapter_4.nxml--Gene_Locus
Caption: “cardiomyopathy” phenotype is part of the spectrum of clinical manifestations of these diseases (Table **4.10**)  Aicardi-Goutieres syndromesTREX1RNASEH2BRNASEH2CRNASEH2ASAMHD1ADARIFIH1
Genes (7): SAMHD1, ADAR, RNASEH2B, RNASEH2A, TREX1, IFIH1, RNASEH2C
